Paper: PMC4551531
Gene lists read by software from the paper's tables and supplementary files (Rummagene). Names were converted to human gene symbols, whatever the organism studied; row order is not kept.

Column: 12859_2015_Article_713.nxml--Unnamed_4
Caption: on these 100 predictions are listed in four excel sheet files (see Additional files 2–**5**)  Examples of correctly predicted missing BP functions by dRW from an older GOA file (date: 2010-01-20) to a recent GOA file (date: 2014-06-09) of Yeast and Human. hCount gives the number of proteins annotated with the term in the older GOA file. Depth represents the term’s depth in the GO hierarchyProteinEZRTMEM200CC9orf96DRGXHDAC7QPRTCSHL1RGS3PRDM7_V2TMEM82
Genes (9): CSHL1, DRGX, EZR, HDAC7, QPRT, RGS3, STKLD1, TMEM200C, TMEM82
